Gene lists read by software from the paper's tables and supplementary files (Rummagene). Names were converted to human gene symbols, whatever the organism studied; row order is not kept.

Genes (9): FOSL1 FOSL2 IRF1 JDP2 JUNB NFKB2 RBPJ REL RELA
Column: 12864_2019_Article_5450.nxml--TF_Motif
Caption: that were differentially expressed and up-regulated at 4 h post infection (see Methods, Table **1**)  TF motifs over-represented in the induced enhancersFOSL1::JUNBRBPJRELFOSL2::JUNBIRF1RELAJUNBFOSL1FOSL2Nfe2l2JDP2NFKB2

Paper: PMC6341744
